Paper: PMC11835126
Source: Rummagene, which extracts columns of genes from supplementary tables. Genes are given as human symbols even where the study used another organism, and not in the table's order.

Column: medi-104-e41509-s001.xlsx-Table_S6-exposure
Genes (200): ILRUN, MAPK8IP1, TES, GASK1B, GGCT, NCAPD2, LY86, INKA2, DNAJA4, HDC, WIPI2, VSIG10, RNF167, SUPT20H, ADGRE1, SMAGP, RHPN2, EOMES, TMEM167B, OPN3, HOXA5, APEH, LAPTM4B, PXDN, AP4E1, ARRDC5, CCDC88B, QPCT, PLEKHG3, TMEM273, ZSCAN9, ANO10, IL18R1, RITA1, CDH26, MYLIP, SH3BP1, WWP1, TMEM237, APOLD1, SLFN5, BRPF3, KCNN4, KAT14, PLSCR1, KLRF1, LOXL3, MARCHF8, OSBPL1A, SNRNP25, BTN3A3, DEF8, FHIP1B, LRRK1, GNGT2, IFFO1, MFSD1, H2AC25, TNFRSF1B, ROPN1L, RPAP1, ACSS1, OSGIN2, ITPR3, ZKSCAN1, TBC1D7, PPM1M, UEVLD, LRRC23, MYO9B, SSR1, B4GALT5, PROK2, ARG1, SEC13, INPP5E, FAM53A, RCVRN, NDUFA2, ZNF362, NINJ1, SGSM1, MIER1, DGAT2, DAZAP2, PRKAB2, ITM2C, CMKLR1, SSH3, NNT, CAT, TLR10, ADK, DDX60, RPS6KA1, LDB2, GAPDH, MBOAT1, OSCAR, SAMD3, PRDM4, PINK1, HDGF, GPX7, LRWD1, GCNT2, ADAM8, F2R, SLC71A2, MAP7, TMEM218, WRN, SLC16A4, RPP25L, POLR3K, FAM177B, TOP6BL, SMAP1, RAB36, TRIOBP, ACSL1, HSBP1, UCKL1, NFIX, FXYD6, IL18RAP, C11orf21, SPATC1L, IFFO2, TPRG1L, ZNF85, UPB1, KLRC4-KLRK1, ZDHHC18, TRABD, CD93, NDUFS8, CCT4, CTSS, CNDP2, SOAT1, GPR68, SKAP2, OLFM4, SERPINF2, SERPINF1, HOXA1, PHLPP1, PRR5L, PLA2G4B, ADAM19, RAP1GDS1, HOXA2, ZNF701, GSKIP, KCNMB4, ARHGAP10, SREBF1, PLTP, CUL5, NUSAP1, AMT, TMEM9B, AXIN2, WDR55, LXN, CKAP4, SPTBN1, SPDYC, EPAS1, NIPSNAP3A, FTSJ3, MSR1, PFDN5, GINM1, C19orf12, TMEM60, SAV1, PITPNC1, RFC4, TSKS, EIF5, CFAP410, ZNF439, PRMT6, H2BC5, GPATCH1, ZNF66, ASB1, DICER1, MAP3K2, VPS9D1, KLHL3, NOP14, IFNLR1, PPM1N, PBX3, TAPBPL, RPL9, PHF24

Column: medi-104-e41509-s001.xlsx-Table_S7-exposure
Genes (189): DHRS7, ECRG4, IL15RA, PSME4, UPB1, MAPK1, CRISPLD2, NR1D2, LPAR1, CXCL8, JMY, SERPINB8, SERPINB10, STEAP3, RTN4, NOP14, SLC7A8, MRE11, KIAA0040, CLCN7, LGALS9C, ZFP30, CD300E, PGAP1, TUBGCP2, KTN1, MRPL52, CASC3, WDR37, BEGAIN, SLC75A1, PRDM11, LPAR5, TMEM225B, JUND, ABAT, TBC1D12, OSBPL10, NR2F6, RPS23, SCRN2, PSAT1, TNFRSF21, VRK3, ARL17A, TET2, ARAP3, FAM241B, ATE1, PADI4, MKRN1, GABARAPL1, RAB20, GPM6A, ITSN1, LSS, MARCHF3, ROBO3, ACACB, METTL4, SGPL1, CCR2, AKT1, TMEM229B, POLR3K, CCDC66, EHBP1L1, WWOX, LAT2, DCTN5, CTSO, LSMEM1, COQ2, ITPR2, SPART, CALHM6, OPTN, SAMD3, NCAM1, CEP15, STAG3, DPH3, PTGR2, MCL1, ABHD15, APLP2, AP2M1, CERS2, MAP3K2, NDST2, MAPK3, VPS41, PFKFB4, STK11, IRF8, TRIM5, HLA-DRB5, OR52K2, PNKD, SNRNP25, GALNS, ZNF605, GGTA1, TNFRSF10B, RGMA, ZCCHC2, CTSB, CLIP2, IL18BP, TNFSF13B, TRAK2, FRMD3, PTGS2, LHFPL2, FKRP, DGAT1, BAZ1A, RRBP1, ZNF101, DCAF4, ADGRD1, NAGPA, PUS7, PDCD6IP, PIGQ, TRAPPC1, HBZ, EIF2AK2, TRPV2, ZNF431, SLX4, C17orf67, TMT1A, MGMT, MDFIC, PMS2, RGS10, TAGAP, MED19, GOLPH3L, LTBP3, HMOX1, NR1H3, GRAP, SMC6, NSF, SDCCAG8, ST6GALNAC1, ZNF493, CAVIN3, CCDC146, KYNU, PLIN2, CTSK, TMOD2, TCF4, CIB1, RNF144A, MGAT5, AGA, CSF3R, LGALS12, AIM2, MFN1, VMO1, LYSMD4, AMPD3, TESPA1, ABHD3, DRD4, CDH4, VCP, PRDM5, ISCA1, C1QC, CDKAL1, ST6GALNAC4, CATSPER1, KLHDC8B, GPR35, CD83, SLC22A23, THBS1, PRKCD, NUAK2, LRG1, CELSR3, ZFAND5, YBX1

Column: medi-104-e41509-s001.xlsx-Table_S8-geneID
Genes (5): SNRNP25, POLR3K, NOP14, UPB1, MAP3K2
